Source: Rummagene, which extracts columns of genes from supplementary tables. Genes are given as human symbols even where the study used another organism, and not in the table's order.

Genes (1156): AAAS, AARS1, AARS2, ABCC1, ABCD3, ABCE1, ABCF1, ABHD12, ACACA, ACAD9, ACADM, ACADVL, ACAP1, ACAT1, ACIN1, ACLY, ACO2, ACOT7, ACOX1, ACSF3, ACSL3, ACSL4, ACSS1, ACTL6A, ACTN1, ACTN4, ACTR1A, ACTR2, ACTR3, ADA, ADAR, ADH5, ADRM1, ADSL, ADSS2, AFG2A, AFG3L2, AGL, AGPS, AHCTF1, AHCY, AHSA1, AIFM1, AIP, AK2, AKR1A1, AKR1B1, ALDH18A1, ALDH5A1, ALDH6A1, ALDH9A1, ALDOA, ALG1, ANAPC1, ANAPC7, ANKRD17, ANO6, ANP32A, ANP32B, ANP32E, ANXA1, ANXA11, ANXA2, ANXA6, AP1G1, AP2B1, AP2M1, APEX1, API5, APMAP, APRT, AQR, ARCN1, ARHGAP45, ARHGDIB, ARHGEF1, ARHGEF2, ARHGEF6, ARID1A, ARID2, ARPC1B, ARPC4, ASNS, ATAD2, ATAD3A, ATIC, ATL3, ATP13A1, ATP1A1, ATP1B3, ATP2A2, ATP2A3, ATP2B4, ATP5F1A, ATP5F1B, ATP5F1C, ATP5PB, ATP5PD, ATP5PO, ATP6AP1, ATP6V1A, ATXN10, ATXN2L, BAG6, BAZ1A, BAZ1B, BCAP31, BCL11B, BLVRA, BMS1, BOLA2, BOP1, BPTF, BRD1, BRIX1, BST2, BUB3, BUD31, BYSL, BZW1, C1QBP, CAD, CALR, CAMK4, CAND1, CANX, CAP1, CAPN1, CAPZB, CARM1, CBX3, CBX5, CCAR1, CCAR2, CCT2, CCT3, CCT4, CCT5, CCT6A, CCT7, CCT8, CD2, CD3D, CD47, CD48, CD5, CDC27, CDC37, CDC42, CDC5L, CDC73, CDK5, CDK6, CDKN2AIP, CEBPZ, CELF2, CENPB, CFAP20, CFL1, CHAMP1, CHCHD3, CHD4, CHERP, CKAP5, CLIC1, CLPTM1, CLTC, CMAS, CMPK1, CNN2, CNOT1, CNP, COMT, COPA, COPB1, COPB2, COPG1, CORO1A, CORO1C, COTL1, COX5B, CPD, CPNE1, CPNE3, CPOX, CPSF1, CPSF2, CPSF3, CPSF6, CPT1A, CS, CSDE1, CSE1L, CSK, CSNK1A1, CTBP1, CTCF, CTDSPL2, CTNNBL1, CTPS1, CTSD, CWC22, CYB5R1, CYB5R3, CYC1, CYCS, CYFIP2, DAD1, DARS1, DBN1, DCK, DDB1, DDOST, DDX1, DDX17, DDX18, DDX21, DDX24, DDX27, DDX31, DDX39A, DDX39B, DDX3X, DDX41, DDX46, DDX47, DDX5, DDX50, DDX54, DDX6, DECR1, DEK, DGKA, DHCR24, DHCR7, DHRS7, DHX15, DHX16, DHX30, DHX9, DIAPH1, DIDO1, DIP2B, DKC1, DLAT, DLD, DLST, DNAJA1, DNAJA2, DNAJB1, DNAJC13, DNAJC2, DNAJC7, DNAJC9, DNM1L, DNM2, DNMT1, DOCK2, DPYSL2, DRG1, DUT, DYNC1H1, ECH1, ECHS1, EDC3, EDC4, EEF1B2, EEF1D, EEF1G, EEF2, EFL1, EFTUD2, EIF2S1, EIF2S2, EIF2S3, EIF3A, EIF3B, EIF3D, EIF3E, EIF3F, EIF3H, EIF3I, EIF3L, EIF4A1, EIF4A3, EIF4G1, EIF4G2, EIF4H, EIF5, EIF5A, EIF5B, ELAVL1, ELF1, ELMO1, EMC1, EMC8, EMG1, ENO1, EPRS1, ERAP1, ERAP2, ERO1A, ERP29, ERP44, ESD, ESYT1, ESYT2, ETFA, ETFB, EVL, EXOC2, EXOSC6, EZR, FAF2, FAM120A, FAM162A, FANCI, FARSB, FASN, FASTKD4, FBL, FDFT1, FECH, FEN1, FERMT3, FH, FKBP4, FKBP8, FLII, FLNA, FLNB, FMNL1, FNBP1, FOXK1, FTSJ3, FUBP1, FUBP3, G6PD, GALK1, GALNT2, GANAB, GAPDH, GAR1, GARS1, GART, GATAD2A, GBF1, GCN1, GDI2, GEMIN4, GET3, GFM1, GFPT1, GGH, GIMAP1, GIMAP2, GIMAP5, GLG1, GLOD4, GLUD1, GMDS, GMFG, GMPS, GNAI2, GNAQ, GNB1, GNB2, GNL3, GNPAT, GOT2, GPI, GRPEL1, GRWD1, GSR, GSTO1, GSTP1, GTF2I, GTF3C3, GTPBP1, GTPBP4, GZMA, H1-2, H1-3, H1-4, H1-5, H4C1, HACD3, HADH, HADHA, HADHB, HAT1, HBA1, HCCS, HCFC1, HDAC1, HDGF, HDHD5, HEATR1, HEATR3, HELLS, HEXA, HEXB, HIBCH, HK1, HK2, HLA-A, HM13, HMGB1, HMGB2, HMGN2, HNRNPA0, HNRNPA1, HNRNPA2B1, HNRNPA3, HNRNPC, HNRNPD, HNRNPDL, HNRNPF, HNRNPH1, HNRNPH3, HNRNPK, HNRNPL, HNRNPM, HNRNPR, HNRNPU, HNRNPUL1, HNRNPUL2, HP1BP3, HSD17B10, HSD17B12, HSD17B4, HSDL1, HSP90AA1, HSP90AB1, HSP90B1, HSPA14, HSPA4, HSPA5, HSPA8, HSPA9, HSPBP1, HSPD1, HSPE1, HSPH1, HUWE1, HYOU1, IARS1, IARS2, ICAM3, IDH1, IDH2, IDH3A, IDH3B, IFI16, IGF2BP1, IGF2BP3, IGF2R, IGSF8, ILF2, ILF3, ILKAP, IMMT, IMPDH2, IPO4, IPO5, IPO7, IQGAP1, ISG15, ITGA4, ITGAL, ITGB1, ITGB2, ITPR2, JAM3, KANSL3, KARS1, KCNAB2, KDM1A, KDM2A, KDM3B, KHDRBS1, KHSRP, KIF23, KIF2A, KIF2C, KIF4A, KIF5B, KPNA1, KPNA2, KPNB1, KRR1, KTN1, LAMP1, LAMP2, LANCL1, LAP3, LARP1, LARS1, LAS1L, LBR, LCK, LCP1, LDHA, LDHB, LEF1, LEMD2, LEMD3, LETM1, LGALS3BP, LIG1, LIG3, LIN54, LMAN2, LMNB1, LMNB2, LNPEP, LONP1, LPCAT1, LRPPRC, LRRC47, LRRC59, LSS, LTA4H, LUC7L2, MACROH2A1, MAFK, MAGEA4, MAGT1, MAP4, MAPRE1, MARS1, MAT2A, MATR3, MBD1, MBNL1, MBOAT7, MCCC1, MCM2, MCM3, MCM4, MCM5, MCM6, MCM7, MDC1, MDH1, MDH2, MDN1, ME2, METTL16, MKI67, MMS19, MMUT, MOGS, MRPL44, MRPS34, MSN, MTA2, MTCH1, MTCH2, MTHFD1, MTHFD1L, MTREX, MTX1, MTX2, MYBBP1A, MYH10, MYH9, MYL6, MYO18A, MYO1B, MYO1G, MYO5A, NAA15, NAGK, NAPA, NARS1, NASP, NAT10, NCAPD2, NCAPG, NCBP1, NCKAP1L, NCLN, NCOA5, NCOR1, NDC1, NDUFA10, NDUFB10, NDUFS1, NDUFS3, NDUFV1, NIPBL, NME2, NNT, NOC2L, NOC3L, NOL11, NOL6, NOLC1, NOM1, NONO, NOP2, NOP56, NOP58, NOP9, NOSIP, NPEPPS, NPM1, NSD2, NSDHL, NSF, NSMCE3, NSUN2, NSUN5, NUCLEOLIN, NUDC, NUMA1, NUP107, NUP133, NUP153, NUP155, NUP160, NUP188, NUP205, NUP210, NUP214, NUP54, NUP58, NUP62, NUP85, NUP88, NUP93, NUP98, NXF1, OCIAD1, OCIAD2, OGDH, OPA1, ORC3, OSBPL8, OXCT1, OXSR1, P4HB, PA2G4, PABPC1, PABPC4, PAFAH1B3, PAICS, PAK2, PAPSS1, PARK7, PARP1, PBRM1, PC, PCBP2, PCCA, PCM1, PCMT1, PCNA, PDCD11, PDCD4, PDCD6IP, PDE12, PDHA1, PDIA3, PDIA4, PDIA6, PDK1, PDS5A, PDS5B, PECAM1, PELO, PELP1, PEPD, PES1, PEX11B, PFAS, PFKP, PFN1, PGAM1, PGD, PGK1, PGLS, PHB1, PHB2, PHF6, PHGDH, PHIP, PIGU, PITRM1, PKM, PKN1, PLCG1, PLEKHA2, PML, PMPCA, PMPCB, PNN, PNPLA6, PNPT1, POGZ, POLD1, POLR2A, POLR2B, POP1, POR, PPA1, PPA2, PPAN, PPIA, PPIB, PPID, PPIH, PPIL1, PPM1G, PPP1CA, PPP1R12A, PPP2R1A, PPP6C, PPP6R3, PRC1, PRDX1, PRDX3, PRDX5, PRDX6, PREP, PRKAR1A, PRKCA, PRKCB, PRKCQ, PRKCSH, PRKDC, PRMT1, PRMT5, PRP4K, PRPF19, PRPF31, PRPF38B, PRPF40A, PRPF6, PRPF8, PRPS1, PRRC1, PRRC2C, PSAT1, PSIP1, PSMA1, PSMA3, PSMA4, PSMA5, PSMA6, PSMA7, PSMB7, PSMB8, PSMC2, PSMC4, PSMC5, PSMC6, PSMD1, PSMD11, PSMD12, PSMD13, PSMD2, PSMD3, PSMD5, PSMD6, PSMD8, PSME1, PSME2, PTBP1, PTGES3, PTPN1, PTPN6, PTPRC, PUS1, PWP2, PYGB, QARS1, QSOX2, RAB10, RAB18, RAB5C, RAB7A, RAB8B, RAC2, RACK1, RAD23B, RAE1, RALY, RAN, RANBP1, RANBP2, RANGAP1, RAP1GDS1, RARS1, RASAL3, RB1, RBBP4, RBM12, RBM14, RBM25, RBM26, RBM27, RBM28, RBM39, RBMX, RBPJ, RCC1, RCC2, RDH11, RECQL, RFC1, RFC2, RFC3, RFC4, RFT1, RFX1, RHOT1, RIF1, RNASEH2B, RNF213, RNH1, RNMT, RO60, RPA1, RPA2, RPL10, RPL10A, RPL11, RPL12, RPL13, RPL13A, RPL14, RPL15, RPL17, RPL18, RPL18A, RPL21, RPL22, RPL23, RPL23A, RPL24, RPL27A, RPL28, RPL29, RPL3, RPL30, RPL32, RPL34, RPL35A, RPL36A, RPL37, RPL37A, RPL38, RPL4, RPL5, RPL6, RPL7, RPL7A, RPL8, RPL9, RPLP0, RPN1, RPRD1B, RPRD2, RPS11, RPS12, RPS13, RPS14, RPS15A, RPS16, RPS17, RPS2, RPS20, RPS23, RPS25, RPS26, RPS3, RPS3A, RPS4X, RPS5, RPS6, RPS7, RPS8, RPS9, RPSA, RRBP1, RRM1, RRP12, RRP1B, RRP8, RRP9, RSL1D1, RTCB, RTN4, RUNX1, RUVBL1, RUVBL2, SACM1L, SAFB2, SAMM50, SAP130, SAP18, SAP30BP, SAR1A, SARS1, SCAF4, SCARB2, SCFD2, SCP2, SDHA, SDHB, SEC13, SEC22B, SEC23IP, SEC24C, SEC31A, SEC61A1, SEC63, SEH1L, SEPTIN1, SEPTIN2, SEPTIN6, SEPTIN7, SEPTIN9, SERBP1, SF1, SF3A1, SF3B1, SF3B2, SF3B3, SF3B6, SFPQ, SFXN1, SHMT2, SIN3A, SLC12A7, SLC1A5, SLC25A1, SLC25A10, SLC25A11, SLC25A12, SLC25A3, SLC25A4, SLC25A5, SLC2A1, SLC3A2, SLC4A7, SMARCA4, SMARCA5, SMARCC1, SMARCE1, SMC1A, SMC2, SMC3, SMC4, SMC6, SMCHD1, SMPD4, SMU1, SND1, SNRNP200, SNRNP70, SNRPD2, SNRPD3, SNU13, SNW1, SON, SP1, SPCS2, SPCS3, SPEN, SPTAN1, SPTBN1, SPTLC2, SQOR, SRP14, SRP68, SRP72, SRPRB, SRRM2, SRRT, SRSF1, SRSF3, SRSF6, SRSF7, SRSF9, SSB, SSR1, SSR4, SSRP1, STAT3, STIP1, STK26, STOML2, STRAP, STRBP, STT3A, STT3B, SUCLA2, SUCLG1, SUCLG2, SUGP2, SUN2, SUPT16H, SUPT6H, SUZ12, SYMPK, SYNCRIP, SYNE2, TAB1, TAF4, TAF6, TALDO1, TAP2, TARDBP, TARS1, TBC1D15, TBCB, TBCD, TBL3, TCEA1, TCERG1, TCOF1, TCP1, TECR, TFAM, TFRC, THEM6, THEMIS, THOC1, THOC2, THOC5, THOC6, THRAP3, THUMPD3, THYN1, TIMM50, TKT, TLN1, TM9SF3, TMED10, TMED7, TMEM245, TMEM33, TMPO, TMX1, TNPO1, TNPO3, TOE1, TOMM70, TOP1, TOP2A, TOP2B, TOR1A, TOR1AIP1, TPI1, TPM3, TPR, TRA2B, TRAF3IP3, TRAP1, TRIM25, TRIM28, TRIM33, TRIP12, TRIP13, TRRAP, TSG101, TSLIG3B, TTI1, TTLL12, TUBA4A, TUBB, TUFM, TXN, TXNDC5, TXNL1, TXNRD1, TYMS, U2AF1, U2AF2, U2SURP, UBA1, UBA52, UBA6, UBAP2, UBAP2L, UBE3A, UBR4, UBTF, UCHL5, UGGT1, UHRF1, UHRF2, UNC13D, UNC45A, UPF1, UQCRC1, UQCRC2, UQCRFS1, URB1, URB2, USP11, USP39, USP47, USP5, USP7, UTP14A, UTP18, UTP20, UTP4, VAPA, VARS1, VAV1, VAV3, VCP, VDAC1, VDAC2, VDAC3, VEZF1, VIRMA, VPS35, VRK1, WDHD1, WDR1, WDR3, WDR36, WDR43, WDR75, WDR76, WRN, XAB2, XPNPEP1, XPO1, XPO5, XPO7, XRCC5, XRCC6, XRN2, YARS1, YLPM1, YWHAE, YWHAQ, YWHAZ, ZAP70, ZC3H11A, ZC3HAV1, ZFR, ZMPSTE24, ZMYM2, ZMYM4, ZNF207, ZNF384, ZNF512, ZW10
Column: cb1c00818_si_002.xlsx-Table_S1-Volcano_plot-Gene_name
Caption: cb1c00818_si_002.xlsx

Paper: PMC8787749
